Gene lists read by software from the paper's tables and supplementary files (Rummagene). Names were converted to human gene symbols, whatever the organism studied; row order is not kept.

Genes (8): IL10 CCL2 IL4 GAPDH CCL5 CXCL10 IL6 IL2
Column: 41598_2017_Article_16160.nxml--Unnamed_0
Caption: isolated from tissue or harvested cells using TRIzol® reagent (Invitrogen). cDNA synthesis kit (Takara, D6**1**)  The sequences of the primers usedIFN-γIL-12p40IL1βIL-2IL-4IL-6TNF-αiNOSCCL2CCL5CXCL10TGFβIL-10GAPDH

Paper: PMC5693917
